Paper: PMC8795687 (part 3 of 7)
Source: Rummagene, which extracts columns of genes from supplementary tables. Genes are given as human symbols even where the study used another organism, and not in the table's order.

Column: Table5.XLSX-MSigDB_Hallmark-Unnamed_134
Caption: Click here for additional data file
Genes (31): GAL, ACKR3, SQOR, CHRNG, ID2, TIMP3, SLC16A7, ICAM2, KIF20A, CUL1, SUCLA2, SCN8A, ESRP2, NPR2, RPN1, SFRP1, ARHGDIA, RASGRP1, GNAI2, COX15, TUBB, GBP2, SERPINA3, ICOS, BTG2, VAMP8, YWHAQ, RNASEL, SLC7A11, JAM3, DDIT3

Column: Table5.XLSX-MSigDB_Hallmark-Unnamed_135
Caption: Click here for additional data file
Genes (32): SMC6, REV3L, KLF10, CD274, IFITM1, EMP1, SDHA, MTARC2, PKIA, ETFDH, IP6K1, GYS2, CASP9, SERTAD3, KCNE2, IGF1R, VDAC1, HSPA4, PRKCA, PLOD3, RGS16, CYB5A, PRKCG, NTRK3, SLC11A2, PFKP, TOB1, ACOX2, UPF1, ALCAM, ATP2B1, AURKA

Column: Table5.XLSX-MSigDB_Hallmark-Unnamed_136
Caption: Click here for additional data file
Genes (30): RPS9, CD38, ALAS1, MARCKS, DR1, ADIPOR1, ZW10, SLC37A4, HOXB1, PPT1, NBL1, LTB, IL6, FBXO5, CTSS, KCNJ2, SMARCC1, HNF4A, MFSD6, FHL2, CAV1, CDH15, XPNPEP1, DLD, HRG, NIBAN1, IRAK1, NAV2, FDFT1, EDF1

Column: Table5.XLSX-MSigDB_Hallmark-Unnamed_137
Caption: Click here for additional data file
Genes (31): ITIH5, SFN, MTIF2, LY6E, HDAC5, DNM1L, PA2G4, MNAT1, TYR, ABCC5, USP12, LHPP, DNAJC1, OSTC, KLHDC8A, SLC25A4, GSDME, ENPP1, FGF18, CXCR4, PLSCR1, LAMB3, SNRPD2, NUSAP1, KIT, ZBP1, SHC1, APLP1, TBK1, ASNS, S100A1

Column: Table5.XLSX-MSigDB_Hallmark-Unnamed_138
Caption: Click here for additional data file
Genes (30): IRF7, SEC11A, CPT1A, TMED2, SSRP1, EFNA3, PXN, HNRNPU, GZMA, SDHC, CEBPB, FBLN2, TPSAB1, GLUL, ANXA1, MPZL2, CNTFR, IL33R, FKBP4, CD302, UPP1, BANK1, APBB2, IL18R1, DCUN1D1, SMC2, OPN3, GNB2, ATP6AP1, CPE

Column: Table5.XLSX-MSigDB_Hallmark-Unnamed_139
Caption: Click here for additional data file
Genes (30): WNK4, NASP, ABHD2, CLU, SLC25A20, SPARCL1, BCAT1, CP, BCAR1, ALDH1L1, IL5, ARF4, CD55, STX3, HDDC2, RBM14, TOP2A, ATL2, CYP4A22, MYO1C, GFUS, AARS1, PIK3CD, STIP1, TOR1B, CD81, TRIP10, IL10, NAP1L1, MSX1

Column: Table5.XLSX-MSigDB_Hallmark-Unnamed_140
Caption: Click here for additional data file
Genes (30): IFNGR1, DCAF10, ISG20, NFASC, HSPA5, AURKA, MTRR, ACSL1, CD96, ANP32E, RAE1, LIF, KCNA3, GABARAPL1, PTX3, RBCK1, GPAT4, EIF5, CBR1, RPA2, AR, KLF7, CD2AP, FGFR3, ABCB1, NPHS1, PSMB5, PSMD3, F2RL1, DLC1

Column: Table5.XLSX-MSigDB_Hallmark-Unnamed_141
Caption: Click here for additional data file
Genes (30): APOE, COX17, YPEL5, SCGB1A1, KLF9, AKAP13, GNB2, HMGB3, B3GNT3, CSK, PIK3R3, MT1E, SGK1, RRM1, COL1A1, UMPS, HAS2, PSMD13, PDE4B, LPCAT3, SLC20A1, FZD8, ENO2, PLIN2, USH1C, RPL36, SLC39A6, CCN2, SQLE, AQP7

Column: Table5.XLSX-MSigDB_Hallmark-Unnamed_142
Caption: Click here for additional data file
Genes (30): IL18R1, LDLR, DBP, TKT, SF3A1, SYT12, IPO7, CYP1A1, CHST3, SDC3, DCBLD2, CYB5R3, JUN, DYRK2, EIF1B, SLC12A4, PGM1, HIF1A, HDAC6, MADD, ORC6, SEC14L1, ISG20, MRAS, ID2, CSF2RA, FAM162A, MVP, GPX3, CCDC106

Column: Table5.XLSX-MSigDB_Hallmark-Unnamed_143
Caption: Click here for additional data file
Genes (30): UQCRC1, TGIF1, PAX3, PPP2R5B, IL7, PLA2G7, AHNAK, CCL2, CD44, HAS2, GALE, CDK4, PDE4DIP, LSM7, CEP131, RNF19B, PRKACA, RAD21, LDHC, TPD52, FERMT2, LAMP3, USP15, SIRPA, AK3, PRDX6, PLK1, TOMM22, TMEM97, BTBD3

Column: Table5.XLSX-MSigDB_Hallmark-Unnamed_144
Caption: Click here for additional data file
Genes (30): VPREB1, IL2RG, VIP, PRKCH, DKK1, CDK5R1, BATF, LXN, CDK4, S100A12, ERH, AGL, BCAP31, CAT, ERP29, POLE, BPGM, MED24, SLC46A3, RNF19B, ICOSLG, PRKCD, ACAT1, LLGL1, GRB7, ARPP19, NUDT21, GLRX, SLC67A1, RIOK3

Column: Table5.XLSX-MSigDB_Hallmark-Unnamed_145
Caption: Click here for additional data file
Genes (29): DNMBP, ICA1, B4GALNT2, CENPA, DRAM1, STARD3, STEAP3, CD70, MAPK13, ATG4B, OMD, SIDT2, RBX1, PTGDS, H2AZ1, CMTR1, RPL14, RASAL2, SNAI2, TSHB, FLNC, COPS5, TNFRSF8, MRPS11, ERBB3, CDKN1A, NPM1, GRB2, BCL11B

Column: Table5.XLSX-MSigDB_Hallmark-Unnamed_146
Caption: Click here for additional data file
Genes (29): GABARAPL2, PARD6G, HOXC10, FABP5, MPP2, DLAT, CACNA1F, PSMB3, BRMS1L, NEDD9, RGS1, PCNT, PITPNC1, DST, SRSF6, CANT1, IL10RA, MARK2, ETF1, SYNGR2, IL4R, ATP6V0C, PPARGC1A, B4GALT1, PHEX, FOXJ2, HOMER1, GAPDHS, AUTS2

Column: Table5.XLSX-MSigDB_Hallmark-Unnamed_147
Caption: Click here for additional data file
Genes (29): IFRD1, SLC6A12, CTPS1, PTGR1, KRT13, MEST, GSK3B, DNAJB4, PDK4, TCEA1, GMPR2, AKR1B10, BCL2, EREG, MRPL15, SLC31A1, SLC35D1, RPS6KA5, DHCR24, CCL11, GALM, B2M, ALMS1, COL9A1, SAT1, CAV3, BIK, TPM4, GNGT2

Column: Table5.XLSX-MSigDB_Hallmark-Unnamed_148
Caption: Click here for additional data file
Genes (29): NME1, VEZF1, DCN, RIPK2, BHLHE40, SQSTM1, POU2F1, PDCD4, NUP205, KRT15, GAD2, P2RX6, ADRM1, RIOK3, AQP9, JAK1, DOCK4, CUL4A, NRXN2, CYB5A, NCBP2, CSF2, RAD50, PRELID3B, KPTN, TPRKB, DCTN4, TIMM10, GCNT2

Column: Table5.XLSX-MSigDB_Hallmark-Unnamed_149
Caption: Click here for additional data file
Genes (29): MMP12, TOB1, MAP3K20, EOMES, KRT15, COX17, HAS1, FLNA, GJA1, EPHB2, RRP8, DST, EPHA2, CYP4F11, HAX1, RTN3, LPIN2, TRA2B, PDE4B, BCL2L2, GLO1, SORD, SLC7A1, CD69, PTPRD, PPP1R3C, PTPRG, KCNMB2, LDHA

Column: Table5.XLSX-MSigDB_Hallmark-Unnamed_150
Caption: Click here for additional data file
Genes (29): CHUK, SLC7A2, PSMB10, FBXO4, KCNIP3, SLC30A3, PMP22, KIFAP3, PHGDH, PAX4, GPR65, COG2, CMPK2, FOXN3, IL1A, NOP2, MAPK8IP2, CSE1L, FEZ1, SNN, KLHL24, SERPINE1, KCNK5, ECI1, PC, LARGE1, NDUFAB1, IL4I1, MYD88

Column: Table5.XLSX-MSigDB_Hallmark-Unnamed_151
Caption: Click here for additional data file
Genes (28): IL13RA1, MXD1, PAICS, BTG2, ERBB2, SCARB1, CPE, PSMA2, TP53INP2, HMGA1, CCNO, ACHE, PMM1, IGFBP4, CDK2, PLEK, RHOF, CUL1, LPIN1, MRPL11, CROT, FDX1, FAS, PPP4R2, GMPS, LAD1, G3BP2, PTRH2

Column: Table5.XLSX-MSigDB_Hallmark-Unnamed_152
Caption: Click here for additional data file
Genes (28): NHP2, SS18, DNAJA1, STAG1, SDHC, SLC25A1, MPZL2, XRCC3, GPR3, BMP1, ACOX1, COPA, NOL3, TIMP2, CDH13, EIF3D, PIM1, PDHA1, TPD52L1, STAT5A, AXL, ONECUT1, FXN, CDR2, RRP9, ARHGAP29, RHOH, TUBB2B

Column: Table5.XLSX-MSigDB_Hallmark-Unnamed_153
Caption: Click here for additional data file
Genes (28): DENND5A, ANKH, LRP1, IGSF6, NQO1, MMP8, LUC7L3, MEFV, MRPS12, DAP3, NOD1, CDC6, RFC4, TBC1D30, SAMM50, MMP2, RASAL2, RAP1GDS1, IFI30, GRID2, EEF1E1, CCND3, TRAIP, CLDN3, CLNS1A, GART, SDC2, CXCL14

Column: Table5.XLSX-MSigDB_Hallmark-Unnamed_154
Caption: Click here for additional data file
Genes (28): FCER1G, CA2, HPRT1, GM2A, SEC14L2, CFH, SCUBE2, PRNP, AGRN, TCL1A, ICAM5, PRMT5, LTA4H, ARL4A, SLC25A38, MYO1E, PVR, CASP6, CCND1, F2R, CBR4, PPM1D, ITGA2, COX10, TRIM28, CCNB2, CEL, DPYD

Column: Table5.XLSX-MSigDB_Hallmark-Unnamed_155
Caption: Click here for additional data file
Genes (28): RBSN, CDC20, DOCK2, VWF, ENDOD1, PLAG1, NEFH, SNCG, NME1, RPS12, CXCL10, PIF1, RSL1D1, CLN6, CUL5, VHL, BLVRA, TACR3, TAPBP, TENT5C, RHOT1, SDF2L1, IL13, RIGI, CCL24, PSEN2, FLNA, PGD

Column: Table5.XLSX-MSigDB_Hallmark-Unnamed_156
Caption: Click here for additional data file
Genes (28): FOXO3, DAPK2, AMD1, GPRC5B, SERINC1, RASA2, IL6ST, ACAA1, ANXA5, FBXO34, SRSF2, MFAP5, SNX14, PDE4B, ABCC3, PDCD4, FKBP2, TAP1, TXN, HNRNPC, PAK1, PKP1, MYH9, EPS8L2, HR, SPHK1, DDX39A, SLC25A28

Column: Table5.XLSX-MSigDB_Hallmark-Unnamed_157
Caption: Click here for additional data file
Genes (28): PTPN1, LSP1, COQ9, RABGAP1L, BMPR1B, BACH1, CTSV, IRF6, COPS5, SCARB1, CD80, IRS4, CD209, PTHLH, SMOX, HNRNPU, ACADSB, TM4SF1, XPO1, PAM, RDH11, PDGFB, GINS2, NEDD9, DARS1, LCP2, MARCKS, FDXR

Column: Table5.XLSX-MSigDB_Hallmark-Unnamed_158
Caption: Click here for additional data file
Genes (28): GPX4, SMC1A, IL10RA, BLCAP, VCAM1, RDH11, TTPA, IL12B, PBK, TNFAIP3, PDPN, GCA, CXCR4, NR3C1, XRCC6, WIZ, CAPN5, TNFAIP8, MALL, SLC6A8, LDHB, B3GALT6, NCOR2, APLP2, TGFBR3, HNRNPD, TRIM29, IRF7

Column: Table5.XLSX-MSigDB_Hallmark-Unnamed_159
Caption: Click here for additional data file
Genes (28): SLC2A5, EPHA5, SOD1, REEP1, IRF7, SSPN, CCK, ENO2, HES6, PMS2, SLC25A3, SFRP4, ACVR2A, MAP6, MKNK2, ACTN4, DHX16, MLLT11, ORC5, ETF1, CCNL1, MRPS30, AQP3, RHOD, PKP2, UNC13B, EHD1, STRN

Column: Table5.XLSX-MSigDB_Hallmark-Unnamed_160
Caption: Click here for additional data file
Genes (26): EIF4A2, SOX10, ACTG2, LAMC2, ASF1A, CXCR3, GCNT2, CD82, SAP30, PTCD3, FUT4, SRPX, ABCB6, TRIM58, MRPL9, INPP5F, ATP1B1, NUP93, GCLC, PKD2, MET, LGALS1, PRSS3, TNFSF10, CCNA1, ST6GAL1

Column: Table5.XLSX-MSigDB_Hallmark-Unnamed_161
Caption: Click here for additional data file
Genes (26): MTHFD2, NEGR1, SNN, PRKCB, POLE3, BDH2, SH2B1, EFNA1, COL4A2, KATNA1, RGS4, DCN, LMO2, GUCY2D, EXOSC8, PIGR, RACK1, MAN1A1, LARGE1, PHLDB1, TCEA1, CLIP2, PPIF, ATP2A2, SPRED2, CCRL2

Column: Table5.XLSX-MSigDB_Hallmark-Unnamed_162
Caption: Click here for additional data file
Genes (26): ENPP2, GLRX, PICALM, SLC31A2, CACNG1, CDKN1A, DHRS3, POLD2, VWA5A, MAP2K3, SPSB1, SLC2A8, CSRP1, GMPPA, CDH6, NF1, CDC42, MLH1, IGFBP1, ST14, MYBPC3, AVPR1A, SLC25A12, HNRNPD, CXCL9, SELL

Column: Table5.XLSX-MSigDB_Hallmark-Unnamed_163
Caption: Click here for additional data file
Genes (25): SAT1, HSPD1, FDFT1, TSC22D1, SPHK2, PLXNB1, PTPN6, POLA2, ITIH4, ACKR3, PSMB8, FZD5, NUP107, PIK3R5, SERPINC1, TCHH, BPNT1, NDC80, H2AZ1, IRF4, TIMM50, NCOA4, ITGA7, ADAM23, HSPB8

Column: Table5.XLSX-MSigDB_Hallmark-Unnamed_164
Caption: Click here for additional data file
Genes (25): NCF4, IGFBP2, MRPL34, B4GALT5, HDAC3, NFKB1, GAB2, AIMP2, CDCP1, SYTL2, ITGA5, AIFM1, SERPINC1, SPTAN1, F13A1, TLK1, PAM, NT5E, ANG, GDE1, PROS1, PRKAR2B, HIRA, ORC2, PLCG1

Column: Table5.XLSX-MSigDB_Hallmark-Unnamed_165
Caption: Click here for additional data file
Genes (25): UBE2D1, KCNH2, TAOK2, MCM4, ISCA1, BATF2, CAPN9, CCNG2, RORA, NOP56, ANG, NRP1, DPYSL3, TPST1, GPR87, SIK1, TGFBI, SORBS3, RPS6KA2, HIF1A, SLC6A9, UNC119, SGMS2, TP53, CCNK

Column: Table5.XLSX-MSigDB_Hallmark-Unnamed_166
Caption: Click here for additional data file
Genes (25): RHBDF2, SYNCRIP, HSPA4L, TBCD, TFRC, PRDX3, HLA-B, PPIB, TCF7L1, LEAP2, KLF10, APOBEC3F, NNT, SOX9, LIF, PPP1R15B, CLCF1, CERCAM, DCN, GAL3ST1, COCH, MARCO, PC, MRPL35, PPP1R15A

Column: Table5.XLSX-MSigDB_Hallmark-Unnamed_167
Caption: Click here for additional data file
Genes (25): CCR1, ARHGEF12, USO1, HES1, CD14, CSF1, MRPS18B, LATS2, CAPZB, NFS1, TLE3, HMGA1, SIAH2, MDH2, NRTN, IDH1, SCD, NUDT15, TGM2, TFPI2, JUP, TGFB2, GATA3, ALDH7A1, NFE2L2

Column: Table5.XLSX-MSigDB_Hallmark-Unnamed_168
Caption: Click here for additional data file
Genes (25): NUCLEOLIN, IKBKG, HSPA9, EPRS1, NT5E, EIF2AK2, GNAO1, PPP2R5B, SMPX, DUSP5, MBL2, FKBP5, PLAC8, IRF5, NFKBIB, TGFA, SERPINA1, PSIP1, SGCG, F2RL2, ABCA1, PGRMC1, DOCK2, FOSB, ADGRL4

Column: Table5.XLSX-MSigDB_Hallmark-Unnamed_169
Caption: Click here for additional data file
Genes (25): C3, SLAMF7, KPNA2, MRPL15, ROS1, ZNF277, DSC3, LYPD3, ITGB3, COX7B, CTTN, RAD23B, IDH1, FBP1, UCK2, SLC2A1, PER1, STC2, CYP17A1, DDX39A, DEGS1, ISCU, UNG, TNNC1, CASP3

Column: Table5.XLSX-MSigDB_Hallmark-Unnamed_170
Caption: Click here for additional data file
Genes (25): AMFR, ISOC1, MYLK, GTF2H1, HSP90AB1, HMGCS2, PNMT, CA2, TPST2, EPB41L3, ATP2C1, E2F2, MARCHF2, ARPP19, CFD, USP16, NFAT5, LDHB, MRPS15, TPD52, SMC4, SNRPB, PDLIM4, PYGL, ACTB

Column: Table5.XLSX-MSigDB_Hallmark-Unnamed_171
Caption: Click here for additional data file
Genes (25): RPL34, IFITM3, AKT1, PCSK1N, RPA1, ARFGEF1, ATP2B1, TOMM70, UCP2, NDP, PHKG1, SYNPO, TNNI1, CTHRC1, EGF, SERTAD1, COX8A, RB1, CDKN1B, TUBG1, P2RY14, NADSYN1, NDUFV3, CP, ALDH3A2

Column: Table5.XLSX-MSigDB_Hallmark-Unnamed_172
Caption: Click here for additional data file
Genes (25): IL12B, DHRS7B, CD9, TCIRG1, UMPS, PSEN1, BAG1, MX1, ARG2, FUCA1, INHBB, MYH9, HMGN2, NDST3, FGF13, SRPK1, RIPK2, STAT3, TUBA4A, SYNJ1, BTG2, MTHFD2, PPP2R2C, ECM2, HSP90B1

Column: Table5.XLSX-MSigDB_Hallmark-Unnamed_173
Caption: Click here for additional data file
Genes (25): HNF4A, IKBKB, LMNB1, FN3K, HRAS, ABLIM1, MSR1, LIPA, BHLHE40, MIGA2, NCOA3, IL6ST, RXRA, CRLF1, PLVAP, SRSF10, WEE1, ISCU, IFNG, IDH2, MAD2L1, PPP2CB, CDKN1C, ERO1A, HUWE1

Column: Table5.XLSX-MSigDB_Hallmark-Unnamed_174
Caption: Click here for additional data file
Genes (25): PTGIS, PSMC4, ABCG2, MGLL, SORD, SNRPD1, REG1A, HLA-A, DHX15, PRDX4, GCNT1, AREG, GRHPR, APP, CALB2, POLR2F, SLC16A6, GSR, ABI1, MMP9, PCSK9, NR6A1, COL6A1, PTPRE, ADAM17

Column: Table5.XLSX-MSigDB_Hallmark-Unnamed_175
Caption: Click here for additional data file
Genes (25): IL6, MDK, CCL25, NQO2, ABCA1, TPBG, ACTC1, DGKG, TNFRSF11B, F2R, SOCS5, PHF5A, RNF144B, CASP8AP2, IL15, ROCK1, ABCB1, FASN, AVL9, MAPRE3, MCM4, ITSN1, PITPNB, PCK1, DAAM1

Column: Table5.XLSX-MSigDB_Hallmark-Unnamed_176
Caption: Click here for additional data file
Genes (25): RSAD2, IRF8, INHA, GZMA, CLCA2, CEP192, EPRS1, AGPAT4, OCEL1, PKD1, ADAMDEC1, MCM7, ALDH3B1, RPS5, RNH1, TGFBI, CHPT1, HES1, PCDH7, FASTKD4, SMARCC1, DHCR7, GNG2, PEMT, NDUFC2

Column: Table5.XLSX-MSigDB_Hallmark-Unnamed_177
Caption: Click here for additional data file
Genes (25): BUB1, GALK2, SLC12A2, ACO2, SHMT1, SRD5A1, CCDC28A, CGRRF1, IFNAR2, ADRA2C, TAP2, PTGER3, MYBBP1A, IRF8, CCT7, CDK8, SPHK1, HSPA5, BCL6, GAS1, RREB1, HKDC1, MRPS22, ME1, SH3BGR

Column: Table5.XLSX-MSigDB_Hallmark-Unnamed_178
Caption: Click here for additional data file
Genes (25): CD74, GMPS, POR, FYB1, PRPS1, CTH, NOTCH2, ELOVL5, BARD1, GUCY1B1, GMFB, IRS2, NDST2, HDGF, NOTCH1, MAP7, RABEP1, TUBG1, CMBL, CSRNP2, GEMIN4, EIF4G3, PRSS2, IL18RAP, LONP1

Column: Table5.XLSX-MSigDB_Hallmark-Unnamed_179
Caption: Click here for additional data file
Genes (25): UBC, ATP6V0E1, SLC2A3, DYNLT3, ACVR1B, PLEKHG2, SCG3, AMIGO1, RPS6, NEDD4L, DIAPH3, AHCY, TSC2, CADM1, RTP4, KLF4, NMT1, ACP5, HTR1B, ABI1, KIF2A, RAPGEF6, IL7R, TNPO2, MTHFD2L

Column: Table5.XLSX-MSigDB_Hallmark-Unnamed_180
Caption: Click here for additional data file
Genes (25): TGFB1, NUP153, CD276, SLC10A3, ADIPOR2, ATP5PO, CCL7, FGF16, RICTOR, PRAF2, PTGES3, RAF1, BMP2, SMAD3, OXTR, ABLIM1, RBM4, PHYH, PPP4C, SNRPB2, PPIF, CASP4, TPBG, CACNA1H, CEBPD

Column: Table5.XLSX-MSigDB_Hallmark-Unnamed_181
Caption: Click here for additional data file
Genes (25): MAP3K20, TENM2, CHST2, FDPS, BPGM, IL2RB, SNX10, PSMC3IP, ALDH6A1, SOX3, GAMT, ANKZF1, PRDX3, GSTO1, MPC1, GPX2, F10, XPNPEP1, FAS, PSMC4, SCG2, BCL2L11, CCL5, IL23A, NUFIP1

Column: Table5.XLSX-MSigDB_Hallmark-Unnamed_182
Caption: Click here for additional data file
Genes (25): METTL3, SAP30, BRCA1, SMAD3, HSPA8, CAMK2B, DBT, GPI, SLC24A3, CDKAL1, IL6, CXCL6, TAT, TWSG1, ITGB3, CDC20, KRT17, CTSH, NLGN3, ENG, OGFR, XRCC6, DYNC1H1, CIRSR, CDC25A

Column: Table5.XLSX-MSigDB_Hallmark-Unnamed_183
Caption: Click here for additional data file
Genes (25): TUFM, PLK4, GFPT2, TM7SF3, SHOX2, CDC42SE2, TAP1, PDAP1, RBM5, NDUFS3, EPHB3, FSCN1, MARCHF6, ARL4A, G3BP1, RAB17, SLC6A6, AFG3L2, F8, SKAP2, FGR, KIF1B, MMP1, PNN, RBCK1

Column: Table5.XLSX-MSigDB_Hallmark-Unnamed_184
Caption: Click here for additional data file
Genes (24): IL18RAP, PLAGL1, SRI, GADD45B, HTRA2, PLAU, TNFAIP3, NKIRAS1, SGK1, HSD17B10, HUS1, RRAS, MAP3K1, ELF3, RRP9, MAST4, ZBTB16, APOA4, COX6C, SELE, JUP, ARHGEF7, STARD4, MSC

Column: Table5.XLSX-MSigDB_Hallmark-Unnamed_185
Caption: Click here for additional data file
Genes (25): PTPN14, RBBP7, LYSMD2, RPE, DMD, RIBC2, MRPL3, APLP1, IGSF3, CDC45, ST14, GNG11, DYNLL2, LDHC, NOD2, CAP1, KCNK5, BUB1, IL6, IFIH1, CASP7, APP, ACP1, RAB34, CAPG

Column: Table5.XLSX-MSigDB_Hallmark-Unnamed_186
Caption: Click here for additional data file
Genes (25): PRDX3, ELF1, MYO1E, B4GALT4, MEIS1, PDS5B, C5AR1, CIDEA, NCOR2, PLPP1, CAP2, CSF2RB, AKAP12, BTRC, IL15RA, ARPC5L, SKIL, EXOC4, TSPYL2, AKAP10, PTCD2, MBL2, APLNR, TYMS, CXCL13

Column: Table5.XLSX-MSigDB_Hallmark-Unnamed_187
Caption: Click here for additional data file
Genes (25): ILF2, BIN1, ITGB4, CAPG, RPS6KA2, HNRNPU, ST3GAL5, MAP3K1, MOCS2, SLC3A2, TNIP2, TGFB2, UQCRQ, PGLS, DEPDC1, MXRA5, TES, NGB, MGST3, GPI, ACTA1, EMP3, NOP56, SPRY4, ERAP2

Column: Table5.XLSX-MSigDB_Hallmark-Unnamed_188
Caption: Click here for additional data file
Genes (25): NMU, KIF5A, ISG20L2, C1R, VDAC3, ASB7, SRSF2, EIF5A, TIAL1, FOXC2, ENPEP, VCPIP1, EIF2S2, BCL3, S100A4, SCN9A, HTRA2, PEX14, RRAGD, NOTCH2, CLEC5A, SOD3, MXD3, SLC66A2, CBL

Column: Table5.XLSX-MSigDB_Hallmark-Unnamed_189
Caption: Click here for additional data file
Genes (25): BCL6, RFC1, NTM, MT2A, HSD17B2, GLS2, IL6ST, HSPA1A, SDCBP, CASP3, PANX1, RPS3A, FOXO4, TH, CD9, IER3, IMPDH2, MYO15A, TACR3, LALBA, BCKDHA, PPP1R8, LDLRAP1, SHE, CXCR4

Column: Table5.XLSX-MSigDB_Hallmark-Unnamed_190
Caption: Click here for additional data file
Genes (25): COX6A1, LRP10, LRPPRC, SF3B3, RAF1, SLC4A4, EFS, ANGPTL3, CCND3, ENO2, PDLIM5, ATP2A2, NUP98, GALNT1, SLC5A5, NIN, CMKLR1, PDCD2L, COL5A1, FJX1, SYNGR1, VAV2, RNASEH2A, GSPT1, ALDH9A1

Column: Table5.XLSX-MSigDB_Hallmark-Unnamed_191
Caption: Click here for additional data file
Genes (25): GGA2, DNAJB9, PRMT2, RHOT2, NOTCH4, NFKBIA, AKT3, CHST8, IKZF1, FAS, PFKM, DLD, EWSR1, NOP16, GPC1, CDKN2A, MEP1A, EDN1, CCND3, KRT5, NEK7, SH3BP5, RETSAT, PC, ST8SIA4

Column: Table5.XLSX-MSigDB_Hallmark-Unnamed_192
Caption: Click here for additional data file
Genes (25): SRSF7, SYMPK, SORBS2, SELENOS, ZNF112, MAP4K3, AK2, EIF1, PDLIM5, WDR33, HMBS, ECH1, NHLH2, MERTK, COL6A2, ADRA2B, BDNF, LRIG1, ALDH3B1, ARL2BP, CCL13, HDLBP, KIF5B, TMT1B, TST

Column: Table5.XLSX-MSigDB_Hallmark-Unnamed_193
Caption: Click here for additional data file
Genes (25): DTNA, SWAP70, ENDOD1, MTF2, STX4, TFAP2B, BMP2, HACL2, RIT1, RHOT2, LTA, ST8SIA4, MYCN, TOP2A, GCLC, CIT, GNL3, CEBPB, ADAM12, THSD4, CYP2E1, ANGPT1, CDC42EP1, RPL3L, BAIAP2

Column: Table5.XLSX-MSigDB_Hallmark-Unnamed_194
Caption: Click here for additional data file
Genes (25): CKB, VCL, P4HA2, BCAT1, ING3, XCL1, UBQLN1, FCER1G, E2F4, DUSP4, LY75, CLIC3, KIFC3, FKBP4, RETSAT, SLC39A8, SKAP2, PIK3R5, NCAN, BAX, EXOSC7, PECAM1, HNF4A, VPS50, PVR

Column: Table5.XLSX-MSigDB_Hallmark-Unnamed_195
Caption: Click here for additional data file
Genes (25): BCL3, MRPL23, CLIP1, SOD1, PDLIM5, NDUFB7, STAB1, TGM2, LTF, STIP1, IRAG2, PECAM1, SPARC, CXCL12, MADCAM1, CD80, JPT1, RABGAP1L, MTRF1, IL2RB, HTATIP2, NXT1, LGALS3, TAPBP, ATOH8

Column: Table5.XLSX-MSigDB_Hallmark-Unnamed_196
Caption: Click here for additional data file
Genes (25): CCSER2, TNFAIP3, NAV2, ETS1, POP7, GLUD1, H1-2, DUSP2, SLC7A11, ICOSLG, SLC1A5, VAMP5, ATP4A, IRF1, TGM2, PDGFRB, ITGA9, RAD23B, DAPP1, STK38L, PURA, SPDEF, SLC19A1, NOS2, MED24

Column: Table5.XLSX-MSigDB_Hallmark-Unnamed_197
Caption: Click here for additional data file
Genes (25): MEIS2, IRF8, IL18BP, SYNCRIP, ABCB8, ARPP21, GFPT2, RPL9, ICAM4, CD86, RPS10, SNAP91, AK3, DNTTIP2, PTPN6, ABCF2, PNP, KHNYN, SLN, RRP12, YWHAE, SLIT2, SUPV3L1, HOXB9, CDH13

Column: Table5.XLSX-MSigDB_Hallmark-Unnamed_198
Caption: Click here for additional data file
Genes (25): XYLT2, NINJ1, EVI5, ATP2B4, P2RX4, MBOAT2, BCAT1, PAFAH1B1, ADCY1, ZNFX1, TRO, ITIH1, SELENBP1, EIF2S1, GRPEL1, AGER, PHB1, SERPINB2, WWTR1, NFYC, MXD4, RAPGEF5, SLC66A3, KLF2, NOTCH2

Column: Table5.XLSX-MSigDB_Hallmark-Unnamed_199
Caption: Click here for additional data file
Genes (25): WRN, ATP6V0A1, ATP5MC1, COLGALT1, CEP72, ST6GALNAC2, LYAR, POR, DHCR7, FOSL2, ARTN, TNFRSF1B, SEC61A1, ARID5B, ETV4, CD36, TLX1, AP4B1, DDX21, CLDN5, TFPI2, IL9, TNC, PDP1, ABI1

Column: Table5.XLSX-MSigDB_Hallmark-Unnamed_200
Caption: Click here for additional data file
Genes (25): PPIA, MICB, H2AZ2, CD86, APOL6, ADCY9, CX3CL1, CAST, IL27RA, MPZL1, ALDH6A1, SULT2B1, CSNK1D, PFKL, GPNMB, HMOX1, UCP2, CYC1, GPX7, EFHD1, PAN2, PIK3CG, SERPINB8, ACSM1, ADD3

Column: Table5.XLSX-MSigDB_Hallmark-Unnamed_201
Caption: Click here for additional data file
Genes (23): S100A13, TGFB3, CCT6A, UQCR11, SPC24, ODF2, P2RY4, CHST4, TYR, ITIH1, WASL, TPH1, APOD, STAT4, WIPF1, MXD1, OAT, SLC28A2, PABPC1, RAD9A, AKAP1, DYNLT3, DYRK3

Column: Table5.XLSX-KEGG-Unnamed_2
Caption: Click here for additional data file
Genes (122): PEMT, F2R, CPT1A, TBPL2, MTHFD2, NMNAT1, PIGP, NCAM2, GRM5, GALNT4, NAA80, SLC27A5, MPI, PLCB2, PAX8, HLA-DRB4, ATP6V1G1, PPCS, ENGASE, CYP46A1, NPAS2, E2F1, HRAS, RAD54L, STX12, GCK, SLC25A10, FCGR1A, A4GALT, SOS2, BRK1, TUBA1A, AFDN, ST6GALNAC4, RPE65, NT5C2, AOX1, MBOAT2, TSC2, JMJD7-PLA2G4B, CARS2, METTL6, PSMD11, CALM2, CCL26, XDH, SRPRA, MAOB, CDC16, CYP2F1, ENPP3, CASP10, HS3ST3A1, SULT1E1, IDH3B, PDHB, PIK3R5, ZAP70, NEIL2, RPL35, B3GNT4, AACS, DSE, EFTUD2, PLA2G15, ACO1, GAL3ST1, STAT3, HHIP, CA5A, UNC5B, ALAS1, CASP9, POLR2G, EPHX2, LNPEP, HS3ST5, F2, UQCR10, LSM5, CNDP1, CSNK1A1L, MNAT1, ATG4A, ABCA7, TFDP1, CYP2E1, GLUD2, CDH5, GGPS1, TRIP6, DNA2, TAS2R60, SOAT1, PTGFR, HLA-DOA, SRM, SRD5A3, GGT7, CHST2, AMD1, ACSS2, ALG13, GP1BA, CD80, SUV39H2, ENPP2, ADCY9, HES5, QDPR, CACNA2D1, XRCC4, ACP4, MNX1, MLH3, PATJ, JUN, UGT1A10, CXCL10, RPE, ALDH1A3, ACOT4

Column: Table5.XLSX-KEGG-Unnamed_3
Caption: Click here for additional data file
Genes (140): PLA2G15, CDC7, PLXNB2, NOTCH4, GLYCTK, SOS2, DLST, ALDH3B1, NOG, PMM2, GCK, CHUK, CYP2E1, CD86, TECR, PTGER2, KLHL13, HLA-DOA, PDHB, EGR1, PAPSS1, DARS2, IMMP1L, B3GALT6, GART, SORBS1, FRS2, LSM5, ECHS1, MAX, CALD1, IGF1, ALDH1B1, ULK3, SLC27A5, NT5C2, SGPP2, PLCB2, ELK1, SLC27A4, AASDHPPT, SPHK1, PDSS1, STX2, RPIA, CD80, MPHOSPH6, NDUFA5, ACE2, PIGW, XDH, EPN3, ADCY8, MEF2C, B3GNT2, ENPP3, B4GAT1, ADCY6, ABCG4, PAFAH1B1, HLA-DOB, ST6GALNAC3, POLR2H, GRM4, POLE4, VARS2, SRM, STAT3, POLD1, AKR1C4, TNFSF13, HRAS, CD4, NEUROG3, TNFSF10, NAE1, GLUD2, CACNB1, POLR2G, TNF, GGT1, PSMD12, MPG, MRE11, GLB1, FZD1, COL6A2, RAF1, COX10, GFPT2, CASP8, E2F1, DOLPP1, PRKCA, LSS, CA5B, PLA2G6, CASP9, TAF1L, PCK2, AHCY, GRM5, GALNT15, ALPP, CALM2, XRCC3, ZAP70, PLCB1, UQCR10, HHIP, HLA-DRB5, AZIN2, ALAS2, TNFRSF13C, STAT4, PER3, GPAM, LRP5, CPT1C, HPSE, F2R, JAM3, B3GALT5, AP3B2, CYP3A5, KIR2DL1, EXT2, CSAD, MAOB, SFN, MAOA, RPL23, FN1, UGT1A8, DTX3, GP1BB, PTGFR, CALM1, GALK1, PDIA4

Column: Table5.XLSX-KEGG-Unnamed_4
Caption: Click here for additional data file
Genes (152): GFPT2, SMUG1, SULT1A4, CD86, GPD1, TAF2, PIAS3, ADCY9, RARS1, PTCH2, PLPP3, LRP6, MANBA, GLA, IQSEC1, PGM2, IFNA5, ADCY8, NOTCH4, ACADS, GCK, DLST, IDO2, HLA-DOA, FGF9, ENPP3, ELK1, PMM1, H2BC26, CDC45, GLB1, PTPN11, PIGM, STAT1, RPN1, POLR2H, POLR2E, BAAT, CYP2J2, ST3GAL6, IARS2, ENAH, ALDH3B2, POLE3, VWF, GSTP1, REN, NOTCH3, UGT1A10, UGT2B28, TYR, OR11H4, BECN1, BUD23, SQLE, RAF1, HLA-DRB5, ATP6V1G1, TFG, BST1, PGK2, KLRC3, INPP1, CALM2, POLL, MTREX, MAOA, RPL3, LIPG, ME3, ALPG, CAT, ALDH9A1, RPE, RAD51B, CYP3A5, CHPF, HPD, ABAT, MTHFD2, EXT1, EPO, SFN, RYR1, CHUK, SOS2, PER2, VAMP5, PLA2G2E, PPP3R2, HMGCS2, CALM1, PIP4K2B, KRT18, ECHS1, PCK2, DYNLL2, HLA-DOB, GGT5, CACNB2, SF3A1, COL6A3, PANK3, PTGER1, CA6, PLCB2, AFDN, NR3C2, NDUFA5, AGXT2, ALDH1B1, GGA1, UGT1A7, WAS, AKR1C4, MALT1, TYMS, HPSE2, TNF, B3GNT2, HGF, GALNTL5, ENPP1, PRKCB, RPS6KA6, E2F1, CD80, CXCL10, GLYCTK, MAPK8, TNFRSF13C, ABCD1, COXFA4, LTA, ERCC4, APC2, SORBS1, ADI1, COX8A, CASP8, ST6GALNAC6, ITGAL, STAT3, PPARGC1A, CCDC6, CDH3, ELK4, ALOX5, MLH1, PAK3, GLUD2, NCAM1

Column: Table5.XLSX-KEGG-Unnamed_5
Caption: Click here for additional data file
Genes (148): WASF2, GALNT6, CYP7B1, RPL3L, UBA6, KLRD1, ACP6, SRP9, PPCDC, UQCR10, TFG, UGT1A6, GGT1, RAF1, ADCY8, BIRC5, TAF4, MVK, NLGN3, DYNC1LI2, CSNK1D, PRIM1, ALDH3A2, GLB1, MTOR, TXK, GALK1, DGKZ, ALAS2, PGLS, PTPN11, ABCC12, SEPHS1, CREB3L1, PLA2G10, HLA-DOA, IFNA5, GRHPR, PRKCB, ELOVL5, PSMD13, ELK1, XYLT1, IDI2, LPCAT1, CACNB3, ALG14, SNAI2, CS, EBP, EPHX1, HHEX, CA2, FBP2, TNF, B4GALT1, POLR2F, ACADL, NDST3, PPARGC1A, CHST1, FUT9, PDHA1, POLE3, CALM1, ACADS, HSD3B2, CASP7, GOSR2, IL9R, ENPP1, SULT1A3, IKBKG, CD28, GALC, GADD45B, HGF, TSC2, POLR2E, GPD1L, PRKCA, DHFR, CPS1, UPB1, NOTCH2, ZBTB16, FTCD, CACNB2, CYP3A4, AMY2B, GSTT2, CALM2, HNRNPA1L2, ACADSB, CHUK, POLD2, KNG1, CA12, OR52W1, MAOB, AOX1, PATL1, WAS, HLA-DOB, B4GALNT1, NBN, SLC11A1, PPP3CC, UGT1A7, PLCB1, TAB3, POLM, PPP3R2, PTGER4, CD86, GAS1, STAT1, COXFA4, FZD4, PGK1, GALE, STAT2, IPMK, PARVA, DTX3L, CCL3L1, IFNA4, PTGER1, MAN2B1, ALDH1B1, PIGN, CYP4A11, ALDH9A1, GP1BB, GLS2, ENPP3, YBX3, ANPEP, DIAPH1, IGF1, EGFR, AHCY, ADCY6, SARS1, NDUFA5, IQSEC3, XRCC1, GDF7

Column: Table5.XLSX-KEGG-Unnamed_6
Caption: Click here for additional data file
Genes (156): PTPN11, PPP3R1, ITGAL, FGB, CD80, ABAT, PDHA2, EXOSC4, GAD1, FGF8, PIGS, RAD52, GUSB, CYP51A1, HLA-DOB, DNMT1, STAT1, CYP3A5, CDH4, UBE2L6, MAN1B1, IFNA2, PDHB, JUND, CHSY3, IFNA4, GLS2, OR5AU1, FN1, ALDH2, B3GNT5, LPGAT1, CAT, RFK, PLCB1, UGT2B28, CD28, POLR1C, NOTCH3, CACNB3, PTGER3, PLA2G3, IL2RG, PLA2G2A, CALCRL, NOTCH1, ARG1, TLR9, IGF1, NHEJ1, PLA2G6, EGFR, DGKE, APC2, ADCY6, ST3GAL2, CD33, CCL3L1, GLB1, IGF1R, HGF, ELOVL6, CYP3A4, RPL31, AOC2, RFC1, PPT1, PFKM, COXFA4, SF3B2, PLCD1, HADHA, GALE, PPP3R2, BST1, NPY, SFRP2, RPS6KA6, LAMA1, F2R, GSTP1, SNAP29, MAFA, VAMP2, TNFSF12, POLR2F, MAP2K4, CLDN1, HLA-DRB3, SRP14, ALDH1B1, GALNT5, AASDH, SSH2, ALDH3A2, PPP3CC, PIAS3, CXCL1, HES1, INHBB, PRIM2, PRPS2, UGT1A6, CA7, UQCR10, B4GALT1, CDKN2A, WNT3A, DBF4, NCOA4, ALDH1L1, PAPSS2, CA4, GBA1, PRKCA, SLC12A2, TAF7L, PDHA1, CRY1, GRK3, CACNB4, GGT1, ABCA1, GGH, FZD6, ACADSB, ERCC3, PPP2R2D, RAF1, TRIM25, MAOA, EIF4B, PSMB11, POLE4, MACROH2A1, AGXT2, CS, CHUK, VARS2, CYP2J2, XYLT1, PRKCB, GSTT1, SGMS2, KLRC1, CYP4A11, HMGCS1, POLR2E, ENPP1, COL5A2, UGT1A8, CMA1, PDPK1, AKR1C4, CALM1, FZD1

Column: Table5.XLSX-KEGG-Unnamed_7
Caption: Click here for additional data file
Genes (159): IFNA2, FXYD4, MVK, TNN, INHBC, POLR1D, PRKCA, SEPHS2, DCTN6, HYAL3, GSTZ1, PSMA1, H3Y2, TNF, LARS1, ADCY9, ST6GALNAC5, NDUFS7, CACNG1, ELK1, XYLT2, GALNT16, ACP3, KRAS, CCL3, RHOA, RAD51D, CALM1, HSD3B1, GRK3, PAK4, KLRC2, MAOA, MAGI2, PRKX, CD80, HMGB1, GRK2, GBA1, PPP3R1, PTGIR, FUT9, RPS6KA6, ARG2, ACADL, PPP3R2, FGF7, AANAT, EIF4E, ALG3, ADCY7, PTCH2, PRKAR2B, ALDH2, FBP2, COX7C, BHLHE41, BTC, RIPK2, UGT2B28, PLAT, LEF1, GMDS, LIG4, CALCRL, ABAT, NDUFA5, MTHFS, GAD1, NOTCH1, MSH2, ERCC6, BIRC5, POLR2I, CXCL1, SEC61B, CDK1, MFSD8, ITGAM, CD86, RARA, GPAM, UGT1A7, AKR1B10, SOCS1, TNFRSF8, VNN2, ENPP6, ZIC2, HAO1, NNT, PRPF19, TYK2, DGKD, NUDT19, MALT1, TYR, SHC1, B3GNT7, ARHGEF6, RPL4, JMJD7-PLA2G4B, GBGT1, PMM2, TAS2R42, MAFA, NOTCH2, GMPS, GLUD2, BAAT, IL3, GGT1, ACADM, PCK1, VAV1, GCH1, TAP2, RARB, GSTT2, IFNA5, COL6A1, DHCR7, IGF1, PPP3CC, PDHA1, HPD, RAF1, ALDH1B1, CCL2, HGF, PRKCB, FZD4, RFXAP, POLD4, METTL6, HLA-DRB3, PPA2, STX7, RRAS2, ACOT2, CHST11, RDH8, GADD45B, POLR2F, TAF1, HSD17B4, CTSA, TUBB4A, NEU4, PLA2G4A, PNPT1, BIRC3, ANAPC1, PLCB3, YARS2, PIGF, SDS, SFRP1, PGM2
